Paper: PMC11651544
Source: Rummagene, which extracts columns of genes from supplementary tables. Genes are given as human symbols even where the study used another organism, and not in the table's order.

Column: pone.0314463.s001.xlsx-Sheet1-Subj
Genes (4): EXOSC10, EXOSC2, EXOSC8, EXOSC9
